Paper: PMC12009912
Gene lists read by software from the paper's tables and supplementary files (Rummagene). Names were converted to human gene symbols, whatever the organism studied; row order is not kept.

Column: Table_1.xlsx-Statistically_significant_hits-Gene
Genes (31): AHNAK, EEF1A1, EEF1G, H1-3, H4C1, HNRNPA2B1, LMNA, NPM1, NUCLEOLIN, PA2G4, RPL10A, RPL12, RPL13A, RPL14, RPL18, RPL18A, RPL19, RPL23A, RPL27, RPL28, RPL3, RPL34, RPL6, RPL7, RPL8, RPLP0, RPS11, RPS3, RPS3A, RPS7, SERBP1
